Paper: PMC6283388
Source: Rummagene, which extracts columns of genes from supplementary tables. Genes are given as human symbols even where the study used another organism, and not in the table's order.

Column: bmj.j832.nxml--Gene_symbol
Caption: ****  Risk ratios (RR) and 95% confidence intervals from hybrid analyses for interactions between variants in maternal and infant genotypes in genes involved in folate, homocysteine, and transsulfuration pathways and association with risk of congenital heart defects* among periconceptional users and non-users of serotonin selective reuptake inhibitors (SSRIs). US National Birth Defects Prevention Study, births, October 1997-August 2008No‡ (%)Maternal genotypesSHMT1AGAABHMTGGMGST1ACInfant genotypesMTHFSCCMGMTGSTP1TRDMT1GNMTCG
Genes (11): ASAH1 BHMT CTSG GNMT GSTP1 MGMT MGST1 MTHFS SHMT1 TEAD1 TRDMT1
